Paper: PMC6591251
Source: Rummagene, which extracts columns of genes from supplementary tables. Genes are given as human symbols even where the study used another organism, and not in the table's order.

Column: 41419_2019_1735_MOESM1_ESM.docx-2-Kinase
Caption: significant improvement in inhibiting TNF-induced necroptosis in both human and mouse cells (250 and **1**)  Discovery of potent necroptosis inhibitors targeting RIPK1 kinase activity for the treatment of inflammatory disorder and cancer metastasis
Genes (95): CLK3, MAPK8, PTK6, MAK, MAPK10, EPHB1, EPHA6, BMPR2, DYRK3, IRAK4, BTK, IRAK1, KSR2, DCLK1, FGFR3, LATS2, EPHB3, ARAF, CSF1R, HCK, DCLK2, CHEK1, CHEK2, AKT3, LIMK1, JAK2, FYN, LCK, EGFR, GRK6, IGF1R, EPHA8, DMPK, HIPK4, CLK4, AKT2, CAMK4, DAPK2, MAPK3, CAMKK2, DYRK1B, GRK4, CSNK1G2, DAPK1, CSK, FGFR2, LIMK2, JAK1, HIPK1, CLK2, BRSK2, EPHA3, FLT3, EPHB2, DDR2, DYRK4, CAMKK1, ABL1, TNK2, EPHA7, EPHB4, GRK1, CDC42BPG, EPHA2, ALK, GRK2, EPHA1, DYRK2, LATS1, JAK3, HIPK2, DDR1, BLK, CLK1, EPHA4, FGFR4, STK11, KSR1, HIPK3, FGR, AKT1, EPHA5, MAPK9, GRK5, LYN, FGFR1, BRSK1, BRAF, GRK7, AXL, ITK, INSR, LRRK2, GRK3, FER

Column: 41419_2019_1735_MOESM1_ESM.docx-2-Kinase_1
Genes (106): SIK3, NEK4, MAP3K2, TNK1, MUSK, TGFBR2, NEK6, SYK, NTRK3, NLK, STK16, MAP3K3, MYLK4, TAOK1, TEC, NEK7, SGK2, RPS6KA1, VRK2, PIM2, MAP2K5, PAK3, NEK11, MAP2K7, TLK2, TYK2, ULK3, NEK1, WNK1, RET, NEK5, NIM1K, MKNK1, RIPK3, MAPKAPK2, PLK2, PEAK1, PTK2B, WEE1, MAP3K1, MARK4, MAP2K4, PAK6, ULK2, MAP3K6, NEK3, PAK1, TNIK, SIK1, NEK9, STK26, TESK1, MAP2K1, STK33, PLK1, WNK3, MARK1, PAK5, WNK2, SBK1, MAP2K3, MYLK3, SIK2, MAP3K21, PASK, DSTYK, TTBK2, SRMS, PIM1, MAPKAPK3, NEK8, PAK2, MAP2K6, VRK1, RIPK4, TXK, TLK1, SGK1, ROCK1, MELK, PAK4, SRPK1, RPS6KA2, RPS6KA6, ZAP70, RIPK2, RAF1, RPS6KA3, ULK1, NTRK1, SRPK2, MARK3, MKNK2, PLK3, TBK1, PIM3, MYO3A, MAP2K2, TESK2, NEK2, NTRK2, ROCK2, PRKX, SNRK, TSSK2, TTBK1
